Paper: PMC12728496
Gene lists read by software from the paper's tables and supplementary files (Rummagene). Names were converted to human gene symbols, whatever the organism studied; row order is not kept.

Column: CAC2-45-1616-s002.xlsx-Supplementary_Table_S3-Unnamed_2
Genes (1046): ABAT, ABCA1, ABCC1, ABCC2, ABCC8, ABL1, ACAA1, ACE, ACE2, ACHE, ACTL6A, ADA, ADAR, ADH1A, ADH1B, ADH1C, ADK, ADORA1, ADORA2A, ADORA2B, ADORA3, ADRA1A, ADRA1B, ADRA1D, ADRA2A, ADRA2B, ADRA2C, ADRB1, ADRB2, ADRB3, AGTR1, AKR1C2, AKR1D1, ALAD, ALDH2, ALK, ALKBH1, ALKBH3, ALKBH4, ALKBH5, ALKBH6, ALKBH7, ALKBH8, ALOX5, ALPG, AMY2A, ANO1, ANXA1, AOC3, APBB1, APEX1, AR, ARID4A, ARID4B, ARRB1, ASH1L, ASH2L, ASIC1, ASXL1, ATF2, ATIC, ATM, ATP1A1, ATP2C1, ATP4A, ATP6V1B2, ATXN3L, ATXN7, ATXN7L3, AURKA, AURKB, AURKC, AVPR1A, AVPR1B, AVPR2, BAP1, BAZ1A, BAZ1B, BAZ2A, BCHE, BCL2, BCOR, BCR, BDKRB2, BEND3, BGLAP, BIRC5, BLVRB, BRAF, BRCA2, BRCC3, BRD1, BRD4, BRD7, BRD8, BRMS1, BRMS1L, BRPF1, BRPF3, BTK, BUD23, C3, C4A, C4B, C5, CA1, CA14, CA2, CA3, CA4, CA7, CACNA1A, CACNA1B, CACNA1C, CACNA1D, CACNA1F, CACNA1G, CACNA1H, CACNA1I, CACNA1S, CACNA2D1, CACNA2D2, CACNB1, CACNB2, CACNB3, CACNB4, CACNG1, CALCR, CALY, CAMLG, CARM1, CARTPT, CASR, CAT, CBX8, CCKAR, CCKBR, CCL2, CCNB1, CCND1, CCR5, CD19, CD2, CD247, CD274, CD276, CD33, CD3D, CD3E, CD3G, CD4, CD44, CD52, CD80, CD86, CDC73, CDK2, CDK4, CDK5RAP1, CDK6, CDKAL1, CDY1, CDY2A, CDYL, CENPE, CES1, CFTR, CHD1, CHD5, CHEK1, CHRM1, CHRM2, CHRM3, CHRM4, CHRM5, CHRNA10, CHRNA2, CHRNA3, CHRNA4, CHRNA7, CHRNB2, CHRNB4, CKB, CKM, CKMT1A, CKMT2, CLCN2, CLOCK, CNR1, CNR2, COMT, COPRS, CPA4, CPS1, CPT1A, CPT2, CRBN, CREBBP, CRTC2, CSF2RA, CSF2RB, CSF3R, CTBP1, CTCFL, CTLA4, CTR9, CUL4B, CXCR4, CXXC1, CYP11B1, CYP17A1, CYP19A1, CYP51A1, CYSLTR1, CYSLTR2, DBH, DCAF1, DCK, DDB1, DDB2, DDC, DDR2, DHFR, DHODH, DIMT1, DMAP1, DNAAF10, DNMT1, DOT1L, DPEP1, DPP4, DPY30, DR1, DRD1, DRD2, DRD3, DRD4, DRD5, DTX3L, EDF1, EDNRA, EDNRB, EED, EGF, EGFR, EHMT1, EHMT2, ELANE, ELK4, ELP3, ELP4, ENY2, EP300, EP400, EPC1, EPHA2, EPOR, ERBB2, ERBB4, ESR1, ESR2, ESRRG, EYA1, EYA2, EYA3, EZH1, EZH2, F10, F11, F2, F2R, F5, F7, F8, F9, FADS1, FADS2, FASN, FBL, FCER1A, FCER1G, FCGR1A, FCGR2A, FCGR2B, FCGR2C, FCGR3A, FCGR3B, FDPS, FFAR1, FGA, FGF1, FGF2, FGFR1, FGFR2, FGFR3, FGFR4, FKBP1A, FLT1, FLT3, FLT4, FN1, FOLH1, FRK, FSHR, FTH1, FTL, FTO, FTSJ1, FTSJ3, FXYD2, GAA, GABBR1, GABBR2, GABRA1, GABRA2, GABRA3, GABRA4, GABRA5, GABRA6, GABRB1, GABRB2, GABRB3, GABRD, GABRE, GABRG1, GABRG2, GABRG3, GABRP, GABRQ, GABRR1, GABRR2, GABRR3, GAMT, GANAB, GANC, GART, GCGR, GGCX, GGPS1, GHR, GHRHR, GLP1R, GLP2R, GLRA1, GLRA2, GLRA3, GLRB, GNRHR, GRIA1, GRIK1, GRIN1, GRIN2A, GRIN2B, GRIN2C, GRIN2D, GRIN3A, GRIN3B, GRM5, GSK3A, GSR, GSS, GTF3C4, GUCY1A2, GUCY2C, H4C1, HASPIN, HAT1, HBA1, HBB, HCAR2, HCAR3, HCFC1, HCRTR1, HCRTR2, HDAC1, HDAC10, HDAC11, HDAC2, HDAC3, HDAC4, HDAC5, HDAC6, HDAC7, HDAC8, HDAC9, HENMT1, HIPK4, HLCS, HMGA2, HMGCR, HMMR, HNRNPA2B1, HOPX, HPD, HPRT1, HRH1, HRH2, HRH3, HSD3B1, HSD3B2, HSF4, HTR1A, HTR1B, HTR1D, HTR1F, HTR2A, HTR2B, HTR2C, HTR3A, HTR4, HTR6, HTR7, HUWE1, ICAM1, IDE, IFIH1, IFNAR1, IFNAR2, IFNG, IFNGR1, IFNGR2, IGF1R, IKBKB, IL11RA, IL17A, IL1B, IL1R1, IL2RA, IL2RB, IL2RG, IL3RA, IL5, IL6, IL6R, IMPDH1, IMPDH2, ING3, ING4, ING5, INSR, IRF4, IRF7, ITGA2B, ITGA4, ITGAL, ITGAV, ITGB1, ITGB3, ITGB7, JADE1, JADE2, JADE3, JAK1, JAK2, JAK3, JARID2, JMJD6, JUN, KANSL1, KANSL2, KANSL3, KAT2A, KAT2B, KAT5, KAT6A, KAT6B, KAT7, KAT8, KCNA1, KCNA10, KCNA2, KCNA3, KCNA4, KCNA5, KCNA6, KCNA7, KCNB1, KCNB2, KCNC1, KCNC2, KCNC3, KCND1, KCND2, KCND3, KCNE1, KCNH2, KCNJ1, KCNJ11, KCNJ12, KCNJ8, KCNK2, KCNK3, KCNK9, KCNMA1, KCNN4, KCNQ1, KCNQ2, KCNQ3, KDM1A, KDM1B, KDM2A, KDM2B, KDM3A, KDM4A, KDM4B, KDM4C, KDM4D, KDM5B, KDM5C, KDM5D, KDM6A, KDM6B, KDM7A, KDM8, KDR, KEAP1, KIT, KLKB1, KMT2A, KMT2B, KMT2C, KMT2D, KMT2E, KMT5A, KMT5B, KMT5C, LCK, LDB1, LEF1, LEO1, LEPR, LHCGR, LIPF, LOXL2, LPL, M6PR, MAOA, MAOB, MAP1A, MAP2, MAP2K1, MAP2K2, MAP3K12, MAP3K7, MAP4, MAPK1, MAPK11, MAPK3, MAPT, MAVS, MBD3, MBIP, MC2R, MCRS1, MEAF6, MECP2, MED24, MEN1, MEPCE, MET, METAP2, METTL1, METTL14, METTL3, METTL4, MGAM, MME, MMP1, MMP10, MMP11, MMP12, MMP13, MMP14, MMP15, MMP16, MMP17, MMP19, MMP2, MMP20, MMP21, MMP23B, MMP24, MMP25, MMP26, MMP27, MMP28, MMP3, MMP7, MMP8, MMP9, MMUT, MORF4L1, MORF4L2, MPL, MR1, MRGBP, MRM1, MRM3, MS4A1, MS4A2, MSL1, MSL2, MSL3, MT3, MTA2, MTNR1A, MTNR1B, MTOR, MTR, MTTP, MYOD1, MYSM1, NAA50, NAA60, NACC2, NCOA1, NCOA2, NCOA3, NEK11, NFKB1, NISCH, NNMT, NOP2, NOS2, NOS3, NOXO1, NPC1L1, NPR1, NPR2, NR1I2, NR3C1, NR3C2, NSD1, NSD2, NSD3, NSUN2, NSUN3, NSUN4, NSUN5, NSUN6, NTRK1, NTSR2, ODC1, OGA, OGT, ONECUT2, OPRD1, OPRK1, OPRM1, OXTR, P2RX4, P2RY12, P2RY2, PADI2, PADI4, PAF1, PAH, PARP1, PARP2, PARP3, PAXIP1, PBX1, PCGF1, PCGF2, PCSK9, PDCD1, PDCD1LG2, PDE10A, PDE3A, PDE4A, PDE4B, PDE4C, PDE4D, PDE5A, PDE7A, PDE7B, PDE8A, PDE8B, PDGFRA, PDGFRB, PDXK, PER1, PER2, PGF, PGR, PHB1, PHC1, PHF2, PHF20, PHF8, PKN1, PLA2G1B, PLA2G2A, PLA2G4A, PLA2G6, PLAT, PLAU, PLAUR, PLCL1, PLG, PLIN3, PLK1, PNLIP, PNP, POLA1, POLB, POLE, POLE2, POLE3, POLE4, POLR1C, POLR2D, PPARA, PPARD, PPARG, PPM1F, PPP3R2, PPP5C, PRDM13, PRDM14, PRDM2, PRDM4, PRDM5, PRDM6, PRDM7, PRDM8, PRDM9, PRDX5, PRKAA1, PRKAA2, PRKAB1, PRKCA, PRKCB, PRLR, PRMT1, PRMT2, PRMT3, PRMT5, PRMT6, PRMT7, PRMT8, PROC, PROS1, PSMB1, PSMB10, PSMB2, PSMB5, PSMB8, PSMB9, PSMD1, PSMD2, PTGER1, PTGER2, PTGER3, PTGER4, PTGFR, PTGIR, PTGIS, PTGS1, PTGS2, PTH2R, QPRT, RAF1, RAG1, RAMP1, RAMP2, RAMP3, RARA, RARB, RARG, RBBP5, RBM14, RC3H1, RC3H2, RCOR1, REN, REST, RET, RFK, RING1, RIOX1, RNF168, RNF2, RNF20, RNF40, RNF8, RNMT, RPL19, RPL3, RPL4, RPL5, RPL6, RPL8, RPS6KA4, RPS6KA5, RPS8, RRM1, RRM2, RRM2B, RSAD1, RTF1, RUVBL1, RUVBL2, RXRA, RXRB, RXRG, RYBP, RYR1, S1PR5, SALL1, SAP130, SATB1, SCN10A, SCN11A, SCN1A, SCN1B, SCN2A, SCN2B, SCN3A, SCN3B, SCN4A, SCN4B, SCN5A, SCN9A, SCNN1A, SCNN1B, SCNN1D, SCNN1G, SCTR, SDHD, SERPINB2, SERPINC1, SERPIND1, SERPINE1, SETD1A, SETD1B, SETD2, SETD3, SETD6, SETD7, SETDB1, SETDB2, SETMAR, SFPQ, SGF29, SHMT1, SI, SIGMAR1, SIN3A, SIN3B, SIRT1, SIRT2, SIRT3, SIRT5, SIRT6, SIRT7, SKIC8, SKP1, SLAMF7, SLC12A1, SLC12A2, SLC12A3, SLC12A4, SLC12A5, SLC18A1, SLC18A2, SLC22A11, SLC22A6, SLC22A8, SLC25A4, SLC25A5, SLC25A6, SLC52A2, SLC5A2, SLC6A1, SLC6A2, SLC6A3, SLC6A4, SLC6A8, SLC7A11, SLC8A1, SLCO2B1, SMARCAD1, SMO, SMOX, SMS, SMYD1, SMYD2, SMYD3, SNAP25, SOAT1, SPI1, SPOUT1, SQLE, SRC, SRCAP, SRD5A1, SRD5A2, SSTR1, SSTR2, SSTR5, STAT3, SUDS3, SUPT3H, SUPT7L, SUV39H1, SUV39H2, SUZ12, SV2A, SYT2, TAAR1, TACR1, TADA1, TADA2A, TADA2B, TADA3, TAF1, TAF10, TAF12, TAF1L, TAF5, TAF5L, TAF6L, TAF9, TARBP1, TBL1X, TBL1XR1, TBL1Y, TBXA2R, TBXAS1, TCF3, TEK, TET2, TET3, TFB1M, TFB2M, TFPI, TGS1, TH, THRA, THRB, THUMPD2, THUMPD3, TLR2, TLR7, TLR9, TNF, TNFRSF8, TNFSF11, TNFSF13B, TNNC1, TOP1, TOP1MT, TOP2A, TOP2B, TPH1, TPK1, TPMT, TPO, TRDMT1, TRIM16, TRIM37, TRMT1, TRMT10A, TRMT10B, TRMT10C, TRMT11, TRMT112, TRMT1L, TRMT2A, TRMT2B, TRMT44, TRMT5, TRMT61A, TRMT61B, TRMT9B, TRPA1, TRPM8, TRPV1, TRPV3, TRRAP, TSHR, TSPO, TUBA1A, TUBA4A, TUBB, TUBB1, TUBB3, TUBB4B, TUBD1, TUBE1, TUBG1, TXNRD1, TYMS, TYR, TYW2, TYW3, U2AF1, UBE2A, UBE2B, UBE2E1, UBE2N, UBE2U, UBR2, UGCG, UHRF1, UIMC1, USP15, USP16, USP21, USP22, USP28, USP3, USP38, USP49, USP50, USP51, USP7, UTY, VAMP1, VAMP2, VDR, VEGFA, VEGFB, VKORC1, VKORC1L1, VRK1, VSIR, VTCN1, VWF, WAC, WDR5, WDR74, WDR75, WDR82, WTAP, XDH, YEATS2, YEATS4, YES1, YTHDC1, YTHDC2, YTHDF1, YTHDF2, YTHDF3, ZNF335

Column: CAC2-45-1616-s002.xlsx-Supplementary_Table_S5-Supplementary_Table_S5_The_primers_used_in_this_study
Genes (5): ONECUT2, SOS1, TMEM158, TRMT61A, VGF

Column: CAC2-45-1616-s002.xlsx-Supplementary_Table_S7-Supplementary_Table_S7_sgTRMT61A_downregulated_targets
Genes (63): ADGRG1, AFF1, AHDC1, AHNAK, AHNAK2, ALDOA, ANGPTL4, ANKRD20A1, AP5Z1, AQP3, ASAP2, ASNS, ATG12, ATP11A, CCNG2, CUEDC1, DBP, EGR1, ERRFI1, EWSR1, GPSM2, GRWD1, HPCAL1, KDM4B, KIF1B, KRT15, LOXL2, MFGE8, MIDN, MKNK2, NDRG1, NOTCH3, NUFIP2, ONECUT2, PDGFA, PER1, PKP3, POTEF, PPL, PTPRF, PTPRS, RANBP1, RBM33, RBPJ, RRAS, SAMD8, SFXN3, SLC20A1, SLC67A1, SMAD3, SPG7, SRGAP2, SRGAP2B, SUN1, SYNPO, TAF15, TCF25, TGFB1, TMEM158, TRIM25, TRIOBP, VGF, ZFP36

Column: CAC2-45-1616-s002.xlsx-Supplementary_Table_S8-Supplementary_Table_S8_MAPK_ERK_pathway_members
Genes (76): ARRB1, ATF2, CEBPA, CHUK, CREB1, DAXX, DNM1, FOS, GNAS, GRB2, GRK2, HMGN1, HRAS, HSPB1, HSPB2, IGF1R, IKBKB, ITGB1, KCNA1, KCNA2, KCNA3, KLK2, MAP2K3, MAP2K4, MAP2K5, MAP3K10, MAP3K12, MAP3K13, MAP3K14, MAP3K4, MAP3K6, MAP3K8, MAP3K9, MAP4K1, MAP4K2, MAP4K3, MAP4K4, MAPK1, MAPK10, MAPK11, MAPK13, MAPK4, MAPK6, MAPK7, MAPK8, MAPKAPK2, MAPKAPK3, MAPKAPK5, MAX, MKNK1, NFKB1, NGF, NGFR, PAK2, PLA2G4A, PPP2CA, PTPRR, RAC1, RAPGEF2, RELA, RGS14, RIPK1, RPS6KA1, RPS6KA2, RPS6KA3, RPS6KA4, RPS6KA5, RPS6KB2, SOS1, SP1, STAT1, TGFB1, TGFB2, TGFB3, TGFBR1, TRADD
